Paper: PMC5778860
Gene lists read by software from the paper's tables and supplementary files (Rummagene). Names were converted to human gene symbols, whatever the organism studied; row order is not kept.

Column: br-08-02-0126.nxml--TLR_activated
Caption: TLRs may promote the growth of lung cancer cells through proliferative or anti-apoptotic signals (**Table I**)  Roles of TLRs in lung cancer progressionTLR4TLR2TLR7/8TLR7TLR9TLR5TLR3/4TLR3TLR4/9
Genes (6): TLR2, TLR3, TLR4, TLR5, TLR7, TLR9
